Paper: PMC3721400 (part 2 of 2)
Source: Rummagene, which extracts columns of genes from supplementary tables. Genes are given as human symbols even where the study used another organism, and not in the table's order.

Column: bjc2013315x3.xls-Sheet1-Gene_symbol
Caption: Click here for additional data file
Genes (587): A2M, ABLIM1, ACOT11, ACP5, ACSL5, ACSM3, ADAM28, ADAMDEC1, ADGRG1, AGR2, AGR3, ALDH3B2, ALKBH6, ALOX5, ALPK1, ALPL, AMY1A, ANGPT2, ANK3, ANKRD10, ANKRD22, ANKRD28, ANKRD46, ANO1, AP1S2, APCDD1, APOC1, APOE, ARHGAP26, ARHGAP30, ARHGAP8, ARID2, ARMC8, ARRDC3, ASRGL1, ATF7IP, ATN1, ATP6V1C2, ATPSCKMT, BCAM, BCL11A, BCL2, BCL2A1, BCL2L11, BLNK, BMPR1B, BSPRY, BTNL9, C12orf56, C1QA, C1QB, C1QC, C1QTNF3, C1orf162, C1orf210, C4A, C5AR1, C7, C9orf152, CA8, CADM1, CALML4, CAMSAP3, CAPN12, CAPN13, CAPS, CARD8, CBFA2T2, CCDC146, CCDC170, CCDC88C, CCL3, CCL5, CCL8, CCR1, CD163, CD24, CD36, CD4, CD47, CD52, CD53, CD69, CD74, CD93, CDC50B, CDH1, CEACAM1, CEACAM6, CEBPA, CELSR1, CEP350, CFAP44, CFAP70, CHD2, CHD7, CHKB, CHL1, CISH, CITED4, CKB, CLDN3, CLDN4, CLDN7, CLEC7A, CLMN, CLU, COL15A1, COL27A1, CP, CPM, CRACR2B, CSF1R, CTSS, CUEDC1, CX3CL1, CX3CR1, CXCL10, CXCL11, CXCL17, CXCR4, CYBB, CYP2D6, CYP4X1, CYTIP, CYYR1, DACH1, DAPL1, DEF6, DEFB1, DENND1B, DHX36, DICER1, DLX6, DOCK8, DOCK9, DYNC2I1, DYRK2, EED, EGFL6, EGR1, EHF, ELAPOR1, ELF3, ELMO3, EML5, ENPP2, ENTPD1, EPCAM, EPHA1, EPHB3, EPHX1, EPN3, ERBB3, ERBB4, ERP27, ESPN, ESR1, ESRP1, ESYT2, EVI2A, EVI2B, EYA2, F13A1, FAM107A, FAM135A, FAM13A, FARP1, FCER1G, FCGBP, FCGR1A, FCGR2A, FCGR2B, FCGR3B, FGD5, FGL2, FNDC3B, FOLH1, FOLR1, FOS, FOXA2, FPR3, FRZB, FUBP1, FXYD3, FXYD6, FYB1, FZD10, GABBR1, GABRP, GALNT3, GALNT4, GALNT6, GCNT2, GDA, GGT6, GGTA1, GIGYF2, GIMAP4, GIMAP6, GIMAP7, GIMAP8, GJB1, GLCCI1, GLDC, GNA15, GPM6B, GPR160, GPR65, GPX3, GRAMD1C, GREB1, GRHL1, GRHL2, GUCY1A1, GUCY1B1, GZMA, H2AC4, H2AC6, H2BC21, H2BC5, H4C1, HAVCR2, HBA1, HCLS1, HES4, HEY2, HGD, HLA-DMA, HLA-DMB, HLA-DPA1, HLA-DPB1, HLA-DQA1, HLA-DQB1, HLA-DRA, HLA-DRB1, HNRNPA1, HNRNPD, HOMER2, HOOK1, HOPX, HOXB3, HOXB5, HOXB6, HOXB7, HOXB8, HPGD, HS3ST1, HSPA6, HSPD1, IDO1, IFI30, IFI44, IFI44L, IFNGR1, IGF1, IGK, IGL, IGSF6, IGSF8, IKZF2, IL1RN, IL20RA, IL2RG, IL6R, ILDR1, INAVA, INO80D, IQGAP2, IRF6, ITGA9, ITGAL, ITGB6, IVNS1ABP, JAG1, JAG2, KCNE3, KCNJ2, KCTD12, KDF1, KDM7A, KICS2, KIFC2, KIZ, KLHL14, KMT2C, KRTCAP3, LAD1, LAMP3, LAPTM5, LARGE2, LCN12, LCN2, LCP2, LDLRAD4, LEF1, LGR5, LNX1, LOC100129098, LONP2, LPAR6, LRATD1, LRG1, LRIG1, LRP6, LRRC37A, LRRTM1, LSR, LY75, LYZ, MAFB, MAL, MAL2, MALSU1, MAP2K6, MAP7, MARVELD3, MBOAT1, MCF2L, MDK, MECOM, MERTK, MFNG, MGA, MGAT4A, MLPH, MMAA, MMP12, MMP7, MMRN2, MNDA, MPEG1, MPP7, MPPED2, MPZL2, MRC1, MRE11, MS4A4A, MS4A6A, MS4A7, MSR1, MSX1, MUC1, MUC16, MUC20, MYB, MYCL, MYH14, MYLIP, MYO5C, MYO6, MYRIP, N4BP2, NACA, NAPEPLD, NCALD, NCOA2, NDUFB4, NFAT5, NOTCH3, NPAS3, NPNT, NPTX2, NR4A2, NRCAM, NRN1, NSUN7, NTN1, NUMB, OAS2, OVOL2, PABPC1L, PARVG, PATJ, PAX8, PAXX, PCDH19, PCDH7, PCDHB14, PDCD4, PDCL3, PDE4B, PDE7A, PDE9A, PDK4, PECAM1, PELI1, PEX6, PGGHG, PIGR, PIK3AP1, PIK3R1, PIK3R3, PILRB, PKP3, PLCB4, PLCH1, PLEK, PLEKHG1, PLEKHG4B, PLEKHS1, PLGLB1, PLPP3, PLXNB1, PNISR, POGZ, POTEM, PPP1R14C, PPP1R1B, PPP1R9A, PRAME, PRDM1, PREX1, PREX2, PRIMA1, PROM1, PROM2, PRR15L, PRRG2, PRRG4, PRSS8, PTCH1, PTPRC, PTPRG, RAB11FIP4, RAB25, RABGAP1L, RAPGEF5, RASEF, RBM15, RBM25, REPS1, RESF1, RGCC, RGL3, RGS1, RGS16, RGS2, RHEX, RNASE1, RNASET2, RNF157, RNF183, RNPC3, ROBO2, RPS6KA5, RSAD2, RSPH1, RTKN, RUNX3, S100A14, S100A4, S100A8, S100A9, SAMSN1, SBK1, SCGB1D2, SCGB2A1, SCIN, SCNN1A, SEC16B, SERPINA1, SERPINA3, SERPINA5, SETBP1, SFN, SGCD, SH3YL1, SIX1, SIX4, SKAP1, SLA, SLC15A2, SLC1A3, SLC26A2, SLC29A2, SLC40A1, SLC44A4, SLC4A11, SLC6A6, SLFN13, SMN1, SMOC2, SORBS1, SORBS2, SORL1, SOS1, SOX13, SOX17, SOX4, SPARCL1, SPDEF, SPON1, SPP1, ST14, ST3GAL6, ST6GALNAC1, ST8SIA4, STAB1, STT3B, STX19, STXBP6, SULT1C2, SUSD2, SUSD4, SVIP, SYK, SYT17, SYTL1, TACSTD2, TASOR2, TBC1D30, TC2N, TCF7L2, TCIM, TFAP2A, TFCP2L1, TFF3, THEM6, THNSL1, THSD7A, TJP3, TLR5, TMC4, TMC5, TMC6, TMEM125, TMEM139, TMEM144, TMEM176B, TMEM45B, TMEM63A, TMPRSS3, TMPRSS4, TMT1A, TMT1B, TNFRSF1B, TNFSF10, TRIM29, TRMT13, TRPM4, TRPS1, TSHZ2, TSPAN1, TSPAN12, TTC39A, TXK, TYROBP, TYSND1, UCP2, UGT8, URI1, USP25, USP34, VAV3, VPS13C, VPS8, VSIG4, VTCN1, VWF, WDFY2, WDR72, WDR91, WFDC2, XK, XPR1, ZBTB10, ZBTB20, ZC2HC1B, ZFHX3, ZFP36L2, ZFYVE16, ZNF141, ZNF165, ZNF273, ZNF292, ZNF33A, ZNF439, ZNF44, ZNF440, ZNF443, ZNF493, ZNF518A, ZNF577, ZNF638, ZNF652, ZNF862

Column: bjc2013315x8.xls-Sheet1-Gene_symbol
Caption: Click here for additional data file
Genes (802): ABAT, ABCA8, ABCC1, ABCC3, ABI3BP, ABTB3, ACLY, ACO1, ACOT7, ACTA2, ACTB, ACTG2, ACTN1, ACTR1A, ADAM12, ADAM15, ADAM9, ADAMTS3, ADGRB2, ADGRD1, ADGRF4, ADM, ADORA2B, AFAP1, AGBL5, AJUBA, AK5, AKIP1, AKIRIN2, AKR1B1, AKR1B10, AKR1C1, AKR1C2, AKR1C3, ALDH1A2, ALDH1A3, ALDH1B1, ALDH3A2, ALDH8A1, ALKAL2, ALPK2, AMIGO2, ANAPC5, ANKRD37, ANTXR1, ANXA10, ANXA3, ANXA5, ANXA6, ANXA8, AOX1, AP1S1, AP1S3, AP2S1, APLP1, APOBEC3B, APOBEC3C, ARFRP1, ARHGAP23, ARHGDIA, ARHGEF10, ARHGEF26, ARL14, ARMC9, ARMH4, ARNT, ARPC4, ARSB, ARSI, ARSJ, ARX, AS3MT, ASH2L, ASPH, ASPHD1, ATP10D, ATP11A, ATP13A3, ATP2C1, ATP6V0E1, AXL, B4GALT1, B9D1, BAG2, BAMBI, BASP1, BAX, BCAR3, BCHE, BCL2L13, BDKRB1, BDNF, BEAN1, BEX1, BMP1, BMP2, BNC1, BNC2, BNIP3, BOK, BST1, C1QTNF1, C1S, C3orf52, C6orf141, C8orf48, CA3, CALB2, CALD1, CAP2, CARHSP1, CARS1, CASK, CAV1, CAV2, CAVIN1, CAVIN2, CAVIN3, CCDC69, CCDC80, CCDC9B, CCL2, CCL26, CCL7, CCN1, CCN2, CCND2, CCNYL1, CD151, CD200, CD44, CD82, CDC42EP1, CDC42EP2, CDC42EP3, CDCP1, CDH11, CDH13, CDH2, CDH8, CDK2, CDK6, CDKN1A, CDKN2B, CDV3, CEBPD, CEMIP, CENPV, CFAP300, CFAP46, CFL2, CHI3L2, CKAP4, CLASP1, CLDN1, CLDN11, CLDN15, CLIC4, CLMP, CMKLR2, CNGB1, CNN1, CNN2, CNRIP1, CNTNAP1, COL4A1, COL4A2, COL4A5, COL4A6, COL5A1, COL5A2, COL8A1, COPA, COPZ2, CORO1C, CORO2B, COTL1, CPA4, CPS1, CRB2, CRIM1, CRLS1, CTH, CTIF, CTNNA1, CTSC, CTSE, CXCL1, CXCL2, CXCL5, CXCL6, CXCL8, CYB5R3, CYP17A1, CYP1B1, CYSTM1, CYTL1, DAB2, DAGLB, DAPK3, DAW1, DCBLD2, DCTD, DDAH1, DEF8, DENND1A, DGKA, DIMT1, DIRAS3, DKK1, DKK3, DLC1, DLGAP1, DMRT2, DNAJB4, DOCK1, DOCK5, DOK4, DPP4, DPYSL3, DPYSL4, DRAM1, DRC9, DRG2, DSC3, DTNA, DUSP1, DUSP3, DUSP4, EEF1A2, EFEMP2, EHD1, EHD2, EHD4, EIF2S3, EIF4EBP1, EIF5A, EIF5A2, ELFN2, ELK3, ELL2, EMC1, EMP3, ENAH, ENC1, ENO1, ENTPD4, EPDR1, ERCC2, ERLIN1, ERRFI1, ETS1, EVA1A, EZR, F2RL1, F3, FAM110B, FAM76B, FAS, FBLIM1, FBLN2, FBN1, FBN2, FCF1, FCMR, FCRLB, FDCSP, FDXR, FER, FERMT2, FEZ1, FGF1, FGF2, FGF7, FGFBP1, FHL1, FHL2, FILIP1L, FKBP11, FKBP15, FKBP1A, FLNC, FLOT2, FLRT2, FN1, FOSL1, FOSL2, FOXL2, FRMD4A, FRMD6, FSCN1, FSTL1, FSTL3, G6PC3, GABARAPL1, GADD45A, GADD45B, GALNT10, GALNT12, GAMT, GASK1B, GATA4, GATA5, GATA6, GCLM, GDF15, GFPT2, GGA2, GKN2, GLIPR1, GLIS3, GLRX, GLTP, GM2A, GNA11, GNAI1, GNG12, GNS, GPR176, GPR37, GPRC5A, GPRC5B, GPX8, GREM1, GSDME, GSR, GSTM3, GXYLT2, GYPC, HACD1, HBB, HBEGF, HEG1, HEPH, HHIP, HHIPL1, HIVEP3, HKDC1, HMGA1, HMOX2, HOMER3, HOXA3, HOXA4, HOXA5, HOXC4, HSD3B1, HSPA2, HSPB3, HSPB7, HSPB8, HYCC1, HYI, ICAM1, ID1, ID2, ID3, ID4, IER3, IFFO1, IFI27L2, IGFBP1, IGFBP4, IGFBP6, IGFBP7, IKBIP, IL18, IL1A, IL1B, IL32, IL33, IL6, INF2, INPP5A, IRAK2, ISM2, ITGA2, ITGA3, ITGA5, ITGB3, ITSN1, IVL, JAM3, JAZF1, JPH1, JPT1, JUP, KBTBD11, KBTBD4, KCNC4, KCNG1, KCNJ15, KDELR3, KLHL7, KLK11, KRT7, KRT80, KRTAP2-4, L3HYPDH, LACC1, LACTB, LAMA1, LAMA4, LAMB1, LARP6, LAYN, LEPROTL1, LETM2, LGALS8, LHX9, LIF, LIMA1, LIX1L, LMCD1, LOX, LRRN4, LSS, LUZP1, LXN, MAF, MAFF, MALL, MAN1A1, MAP1B, MAP1LC3B, MAP3K7CL, MAP3K8, MAPK12, MAPRE2, MARCKS, MASP1, MAX, MAZ, MCC, MCFD2, ME1, MEDAG, MEGF6, MEIOB, MELTF, MFAP5, MFSD2A, MGARP, MGST1, MICAL2, MICALL1, MLLT11, MMP14, MN1, MPDU1, MSANTD3, MSC, MSRB3, MT1E, MT1F, MT1G, MT1H, MT1HL1, MT1M, MT1X, MT2A, MTHFD1L, MXRA7, MYH9, MYL9, MYO10, MYOZ2, MYRF, NABP1, NACC2, NALF1, NAMPT, NANOS1, NAP1L3, NAV1, NAV3, NCEH1, NDN, NDRG4, NECTIN2, NEFH, NEGR1, NF2, NFASC, NFKBIZ, NHERF1, NKX3-1, NLRP1, NNMT, NOCT, NOX1, NPPB, NPY, NQO1, NRP2, NRXN3, NSG1, NT5E, NTMT1, NTNG1, NUDT11, NUTF2, OBSL1, ODAPH, OGFRL1, OLFML1, OLR1, OR2W3, OSMR, P2RX5, P3H2, P4HA2, P4HA3, P4HB, PACSIN2, PALLD, PALM2AKAP2, PAM, PAMR1, PANK2, PAPPA, PAPSS2, PARVA, PCDH10, PCED1B, PDE4DIP, PDE5A, PDGFA, PDGFRA, PDLIM2, PDLIM3, PDLIM4, PDLIM5, PDLIM7, PDPN, PDZK1IP1, PEAR1, PGK1, PHLDB2, PID1, PIERCE1, PIEZO1, PIEZO2, PIK3CD, PLA2G12A, PLEK2, PLIN2, PLK2, PLN, PLOD2, PLPP4, PLS3, PMEPA1, PNMA2, POGLUT2, POLH, POLR2E, POSTN, PPP1R13L, PPP4R4, PRAG1, PROCR, PROSER2, PRPS1, PSKH1, PSPH, PTGES, PTGIS, PTGS2, PTHLH, PTPN21, PTPRH, PVR, PWWP3B, QPCT, QSOX1, RAB11FIP1, RAB27B, RAB32, RAB34, RAB35, RAB3B, RAB5C, RAB7B, RAC1, RAC2, RAI14, RANGAP1, RAPH1, RARRES1, RBFOX2, RBM24, RBM3, RBMS3, RBPMS, RBPMS2, RCAN1, RDH10, REC8, RECK, RETSAT, RFLNA, RFLNB, RFTN1, RGS20, RGS4, RGS5, RHBDL2, RHOB, RHOBTB3, RHOC, RHOF, RIPOR1, RIPOR3, RND3, RNF128, RNF24, RNH1, ROR1, RPL23, RPS2, RPS27L, RRAD, RRAS, RRAS2, S1PR1, SAMD4A, SAT1, SBSPON, SCARF2, SCHIP1, SCLY, SCN1B, SEC14L2, SEC61A1, SEL1L2, SELENOM, SERPINB2, SERPINE1, SFT2D1, SFTPD, SGK1, SH2D4A, SH3BGRL3, SH3BP4, SH3GL3, SH3RF2, SHB, SHC1, SHISA4, SIRPA, SLC12A8, SLC16A1, SLC16A3, SLC16A4, SLC1A1, SLC22A3, SLC25A37, SLC2A3, SLC2A6, SLC31A2, SLC35D1, SLC35E4, SLC39A14, SLC39A8, SLC47A1, SLC7A7, SLC7A8, SLC9D1, SLIT3, SLITRK4, SMAD3, SMPD1, SMPD3, SNAI2, SNAP23, SNCA, SNCAIP, SNX5, SOCS2, SOD2, SORBS3, SPANXA1, SPARC, SPEG, SPIDR, SPINK6, SPOCD1, SPOCK1, SPRED1, SPRR2B, SPRR2G, SPTBN1, SQSTM1, SRPX, SRPX2, SSTR1, ST6GALNAC3, ST6GALNAC5, ST7L, STAR, STC1, STIP1, STRADB, STRIP2, SUN1, SVEP1, SYDE1, SYNC, SYNGR1, SYNGR3, SYNJ2, SYNPO2L, TAGLN, TAGLN2, TAX1BP3, TBC1D2, TBX3, TCEAL2, TCEAL7, TCF21, TCP11L1, TENM2, TFPI, TFPI2, TFRC, TGFB1I1, TGFB2, TGFBI, TGFBR1, TGM2, THBS1, THY1, TIMP3, TM4SF1, TMED2, TMEM132A, TMEM154, TMEM171, TMEM200A, TMEM217, TMEM37, TMEM64, TMEM98, TNC, TNFAIP1, TNFAIP3, TNFAIP6, TNFRSF10B, TNFRSF10D, TNFRSF11B, TNFRSF12A, TNFRSF21, TNFRSF8, TNFRSF9, TNIK, TP53RK, TPM1, TPM2, TRAPPC2L, TRIM16, TRIM34, TRIM58, TRIM6, TRIM8, TRNP1, TRUB1, TSPAN4, TSPAN5, TUBA1A, TUBA4A, TUBB2A, TUBB6, TWIST2, TXNRD1, UBE3C, UCHL1, ULBP2, UPK1B, UPK3B, USP2, USP44, VAMP3, VAT1, VEGFC, VGLL3, VNN1, VPS25, VTN, WDR1, WNK4, WNT2B, WNT4, WNT5A, WSB1, WWC2, YKT6, ZC3H12A, ZC4H2, ZFPM1, ZNF469, ZPLD1, ZYX

Column: bjc2013315x4.xls-Sheet1-Gene_symbol
Caption: Click here for additional data file
Genes (732): ABAT, ABI3BP, ABTB3, ACAA2, ACO1, ACOT7, ACOT9, ACTA2, ACTG2, ACTR1A, ADAM12, ADAM9, ADAMTS3, ADARB1, ADGRD1, ADGRF4, ADIRF, ADORA2B, AFAP1, AHRR, AIFM2, AJUBA, AK2, AK5, AKAP12, AKIP1, AKR1B1, AKT3, ALDH1A2, ALDH1A3, ALDH1B1, ALDH8A1, ALKAL2, ALPK2, AMIGO2, ANKRD13A, ANKRD13C, ANTXR1, ANXA10, ANXA3, ANXA6, ANXA8, AOX1, AP1S3, APH1B, APLP1, APOA1, APOBEC3B, APOBEC3C, ARHGAP20, ARHGAP23, ARHGDIG, ARHGEF10, ARHGEF26, ARL14, ARMC9, ARMCX4, ARMH4, ARPC4, ARPC5, ARSB, ARSI, ARSJ, AS3MT, ASH2L, ASPHD1, ASTN1, ATP13A3, ATP2C1, ATP6V0E1, ATP8B3, AVEN, AXL, B4GALT1, BAMBI, BASP1, BCAR3, BCAT1, BCHE, BDKRB1, BDNF, BEAN1, BEX1, BID, BLVRA, BMP1, BMP2, BNC1, BNC2, BST1, C1QTNF1, C1S, C3orf52, C6orf141, C8orf48, CA3, CALB2, CALD1, CAP2, CARHSP1, CARS1, CAV1, CAV2, CAVIN1, CAVIN2, CAVIN3, CBR3, CCDC80, CCDC9B, CCL2, CCL26, CCL7, CCN1, CCN2, CCND2, CCNYL1, CD200, CD38, CDC25C, CDC42EP3, CDCP1, CDH11, CDH13, CDH2, CDH4, CDH8, CDK14, CDK2, CDK6, CDKN1A, CDV3, CELF2, CEMIP, CENPV, CEP15, CFAP46, CFL2, CHI3L2, CLDN1, CLDN11, CLDN15, CLIC4, CLIP3, CLIP4, CLMP, CMKLR2, CNGB1, CNN1, CNRIP1, CNTNAP1, COL16A1, COL4A5, COL4A6, COL5A1, COL5A2, COL8A1, COPZ2, CORO1C, CORO2B, COTL1, CPA4, CPE, CPS1, CPT1C, CRB2, CRIM1, CRLS1, CRYAB, CST6, CTIF, CTNNA1, CTSE, CXCL1, CXCL5, CXCL6, CXCL8, CYBRD1, CYP17A1, CYP1B1, CYSTM1, CYTL1, DAB2, DAPK3, DAW1, DCBLD2, DCLK1, DCTD, DDAH1, DDR2, DEF8, DENND1A, DFFA, DHDDS, DIAPH3, DIPK1A, DIRAS3, DKK1, DKK3, DLC1, DLGAP1, DMRT2, DNAJC19, DNAJC6, DOCK1, DOK5, DPP4, DPYSL3, DPYSL4, DRAM1, DRC11, DRC9, DSC3, DSE, DTNA, DUSP1, DUSP14, DUSP3, EEF1A2, EFEMP1, EFEMP2, EFNA5, EHD1, EHD2, EIF1, EIF5A, EIF5A2, ELL2, ELOVL2, EMC1, EMP3, ENAH, ENC1, ENTPD4, EPDR1, ERICH5, ETS1, EVC, EZR, F3, FAM110B, FAM153A, FAM76B, FAXC, FBLN2, FBN1, FCMR, FCRLB, FDCSP, FER, FERMT2, FEZ1, FGF1, FGF2, FGF5, FGF7, FH, FHL1, FHL2, FILIP1L, FKBP1B, FLNC, FLRT2, FMN2, FN1, FOSL1, FOXD1, FOXL2, FRMD4A, FRMD5, FRMD6, FSCN1, FST, FSTL1, FSTL3, GABARAPL1, GAS1, GASK1A, GATA4, GATA5, GATA6, GCLM, GDAP1, GFPT2, GHITM, GHR, GLIPR1, GLIPR2, GLRX, GLRX3, GLS, GNAI1, GNG12, GPR143, GPR176, GPRC5A, GPRC5B, GREM1, GRK5, GSDME, GSPT2, GSTM3, GSTO1, GSTT1, GYPC, HABP4, HACD1, HBB, HBEGF, HCCS, HEG1, HEMK2, HHIP, HHIPL1, HIVEP3, HKDC1, HOXA3, HOXA4, HOXA5, HSD11B1, HSD17B6, HSD3B1, HSPA2, HSPB3, HSPB7, HSPB8, HYCC1, HYI, ICAM1, ID1, ID3, ID4, IER3, IFFO1, IFI27L2, IGFBP1, IGFBP6, IKBIP, IL18, IL1A, IL1B, IL32, IL33, IL6, INF2, INPP5A, IRAK2, IRS2, ISM2, ITGA5, ITGB3, ITSN1, IVL, JAM3, JPH1, JPT1, KATNAL1, KBTBD11, KCNB1, KCNC4, KCNJ8, KCTD15, KDELR3, KIF3C, KLF6, KLF9, KLHL29, KRT7, KRT80, KRTAP2-4, L3HYPDH, LACC1, LACTB, LAMA2, LAMA4, LARP6, LAYN, LEPROTL1, LETM2, LGALS1, LGALS8, LHX2, LHX9, LIF, LIMA1, LIX1L, LMCD1, LOX, LRRN1, LRRN4, LUZP1, LXN, LYPLAL1, MAF, MAGED4, MALL, MAP1B, MAP1LC3B, MAP3K7CL, MAP3K8, MAPK12, MAPRE2, MASP1, MB21D2, MBNL2, ME1, MEAK7, MEDAG, MEIOB, MELTF, MFAP5, MFSD2A, MGARP, MIB2, MICAL2, MICB, MINDY3, MLLT11, MN1, MRAS, MRGPRF, MSANTD3, MSC, MSRB3, MT1E, MT1F, MT1G, MT1H, MT1HL1, MT1M, MT1X, MT2A, MTHFD1L, MXRA5, MXRA7, MYADM, MYH9, MYL9, MYLK, MYOZ2, MYRF, NACC2, NAMPT, NANOS1, NAP1L2, NAP1L3, NAV3, NCEH1, NCKAP1, NDN, NDRG4, NEDD4, NEFH, NEGR1, NF2, NFASC, NKX3-1, NLRP1, NMT2, NNMT, NOX1, NPPB, NPY, NQO1, NRP2, NRXN3, NSD2, NT5E, NTMT1, NTNG1, NUAK1, NUDT11, NXPE3, ODAPH, OGFRL1, OLFML1, OLR1, OR2W3, OXTR, P2RX5, P3H2, P4HA2, P4HA3, PALM2AKAP2, PAMR1, PANK2, PAPPA, PAPSS2, PCDH10, PCED1B, PDE10A, PDE4DIP, PDE5A, PDGFD, PDGFRA, PDLIM2, PDLIM3, PDLIM4, PDLIM5, PDPN, PDZK1IP1, PEAR1, PGAP4, PHF19, PHLDB2, PID1, PIEZO2, PIK3CD, PKIA, PLEK2, PLIN2, PLK2, PLN, PLP2, PLPP4, PLSCR3, PNMA2, POGLUT2, POLH, POSTN, PPP3CC, PPP4R4, PRKD1, PRNP, PROCR, PRPS1, PSPC1, PTGES, PTGIS, PTHLH, PTPRH, PTX3, PVR, PWWP3B, PXDC1, PXDN, RAB27B, RAB2A, RAB32, RAB33A, RAB35, RAB3B, RAB7B, RAB8B, RAC2, RAI14, RAPH1, RARB, RARRES1, RARRES2, RBM3, RBMS3, RBPMS, RCAN1, REC8, RECK, REXO2, RFLNA, RFLNB, RFTN1, RGS17, RGS20, RGS4, RGS5, RHOF, RIPOR3, RNF128, RNH1, ROBO3, RPL23, RPS27L, RRAD, RRAS, RRAS2, SAMD4A, SASH1, SBSPON, SCG5, SCHIP1, SCLY, SCN1B, SEL1L2, SELENOM, SERPINB2, SERPINB9, SERPINE1, SERPINE2, SERTM1, SFTPD, SGK1, SH2D4A, SH3RF2, SHB, SIRPA, SKA1, SLC12A8, SLC16A1, SLC16A2, SLC16A3, SLC22A3, SLC25A43, SLC2A6, SLC31A2, SLC35G2, SLC39A14, SLC39A8, SLC7A7, SLC9D1, SLIT3, SLITRK4, SMAD3, SNAI2, SNAP23, SNCAIP, SOCS2, SOD2, SP6, SPANXA1, SPARC, SPEG, SPOCD1, SPOCK1, SPRR2B, SPRR2G, SPTBN1, SQSTM1, SRPX, SRR, SSTR1, ST6GALNAC3, ST6GALNAC5, ST7L, STAR, STRADB, STRIP2, STX11, SULF1, SUN1, SUSD3, SUSD5, SVEP1, SYNC, SYNGR3, SYNJ2, SYNPO2L, TAGLN, TAX1BP3, TBCE, TBX3, TCEAL2, TCEAL7, TCF21, TCP11L1, TENM2, TFG, TFPI, TFRC, TGFB1I1, TGFB2, TGFBI, TGFBR1, TGM2, THBS1, THY1, TIMP2, TIMP3, TLCD5, TM4SF1, TMEM154, TMEM171, TMEM200A, TMEM217, TMEM37, TMEM64, TMEM98, TNC, TNFAIP1, TNFAIP6, TNFRSF10D, TNFRSF11B, TNFRSF12A, TNFRSF8, TNFRSF9, TNIK, TOR4A, TOX2, TPM1, TPM2, TRAPPC2L, TRIB3, TRIM16, TRIM58, TRIM6, TSPAN4, TSPAN5, TTL, TUBA1A, TUBA4A, TUBB2A, TUBB6, TWIST2, TXNRD1, UBE3B, UCHL1, ULBP2, UPK1B, UPK3B, UROD, USP2, UST, VAMP3, VAT1, VCAM1, VEGFC, VGLL3, VNN1, VTN, WDR1, WNK4, WNT2B, WNT4, WNT5A, WT1, WWC1, WWC2, YIPF5, ZC4H2, ZDBF2, ZFHX4, ZFPM2, ZMYM6, ZNF469, ZPLD1
